Paper: PMC11298556
Source: Rummagene, which extracts columns of genes from supplementary tables. Genes are given as human symbols even where the study used another organism, and not in the table's order.

Column: MCO2-5-e674.nxml-TABLE_2-E3_ligase
Genes (7): FBXW7, HACE1, IL31RA, PIAS1, RNF31, STUB1, UBE3A

Column: MCO2-5-e674.nxml-TABLE_3-DUB
Genes (7): ATXN3, OTUB1, USP10, USP24, USP33, USP46, USP8
